Paper: PMC3249648
Gene lists read by software from the paper's tables and supplementary files (Rummagene). Names were converted to human gene symbols, whatever the organism studied; row order is not kept.

Column: v1.xml-TABLE_1-Gene_symbol
Genes (17): CCND1 S100A10 TUSC3 RLN1 BCL2L1 MEST CCL20 TCEA3 KLHL13 KLK3 RLN2 MYC SALL2 TRAF1 ENO2 CIAPIN1 PEG3
